Paper: PMC8727507
Source: Rummagene, which extracts columns of genes from supplementary tables. Genes are given as human symbols even where the study used another organism, and not in the table's order.

Column: NIHMS1744182-supplement-Supplementary_Tables.docx-1-Gene_name
Caption: secondary HRP-conjugated anti-mouse or anti-rabbit antibodies were used. Detailed antibody information is listed in **Supplementary Table 1**
Genes (9): NANOG, ABCC4, FOXA2, CD44, KLF4, C1GALT1, SOX9, ABCG2, SOX2
